Paper: PMC3584521
Source: Rummagene, which extracts columns of genes from supplementary tables. Genes are given as human symbols even where the study used another organism, and not in the table's order.

Column: ijo-40-04-0951.nxml--Fold_change_log2_ratio
Caption: were down-regulated less than −2.0-fold in the miR-574-3p transfectants compared with the control transfectants (**Table I**)  Down-regulated genes in miR-574-3p transfectantsBOYMESDC1BTG3MAT2BERLIN2ENDOGLOC340508SSX2IPDCBLD1ANKRD9HTR7STAC3
Genes (10): ANKRD9 BTG3 DCBLD1 ENDOG ERLIN2 HTR7 MAT2B SSX2IP STAC3 TLNRD1
